Gene lists read by software from the paper's tables and supplementary files (Rummagene). Names were converted to human gene symbols, whatever the organism studied; row order is not kept.

Genes (8): CAT, PLIN2, CPT1A, DNMT3B, GSS, DNMT3A, TET1, GAPDH
Column: antioxidants-14-01322.nxml-Table_1-Genes

Paper: PMC12649119
